Paper: PMC13566319
Source: Rummagene, which extracts columns of genes from supplementary tables. Genes are given as human symbols even where the study used another organism, and not in the table's order.

Column: v1.xml-Table_4-Gene
Genes (9): LRRK2, FBXO7, MAPT, SYNJ1, DNAJC6, GBA1, PINK1, PRKN, PLA2G6

Column: v1.xml-Table_6-Gene
Genes (6): GBA1, SLC44A1, SCARB2, HLA-DRB5, SREBF1, SYNJ1
